Paper: PMC8268033
Source: Rummagene, which extracts columns of genes from supplementary tables. Genes are given as human symbols even where the study used another organism, and not in the table's order.

Column: ijms-22-06830.nxml--Protein_Ligand_Complex_Identifier
Genes (5): C12orf57 C5 C6 C7 C9
